Paper: PMC11649513
Gene lists read by software from the paper's tables and supplementary files (Rummagene). Names were converted to human gene symbols, whatever the organism studied; row order is not kept.

Column: HIS-86-268.nxml-Table_1-Antibody
Genes (6): GATA3, MME, PAX8, SOX17, TRPS1, TTF1
